Gene lists read by software from the paper's tables and supplementary files (Rummagene). Names were converted to human gene symbols, whatever the organism studied; row order is not kept.

Genes (30): FASTKD2 MTG2 NSUN4 ALKBH1 RMND1 C1QBP SHMT2 MPV17L2 METTL4 UQCC1 MTG1 TRUB2 COA3 CHCHD10 FASTKD3 PRKAA1 LRPPRC MALSU1 TSFM NSUN3 RPUSD3 UQCC2 MRPS27 TRMT10C NGRN RPUSD4 RCC1L MTRES1 CDK5RAP1 TACO1
Column: jci-132-161638-s060.xlsx-M29262-GO_REGULATION_OF_MITOCHONDRIAL_GENE_EXPRESSION
Caption: Supplemental table 1

Genes (135): KGD4 MRPL4 MTRF1L MTIF3 NDUFA7 SARS2 GFM2 MRPL11 MRPL50 MRPS33 GATC MRPL40 MTRF1 IARS2 MRPL16 MRPL2 EARS2 MALSU1 MRPS35 GARS1 NSUN3 CDK5RAP1 MRPL38 MRPL19 RPUSD3 MRPS6 UQCC1 FASTKD2 LRPPRC MRPS15 MRPS14 MRPL57 MRPL23 MRPL45 MRPL53 MRPS7 MRPL36 ALKBH1 MRPL52 MTIF2 RARS2 HARS1 MRPL12 C1QBP MRPL41 MRPS24 TUFM MRPL15 MRPL42 MRPS30 MRPL17 MRPL10 SHMT2 MRRF MRPS12 MRPS21 MRPL14 TRUB2 MRPL47 CHCHD1 NSUN4 PTCD3 MRPS34 MRPS11 MRPS27 MRPL22 YARS2 MRPL55 MRPS26 MRPL49 MRPS9 OXA1L MRPL9 MRPS18C MRPL46 MRPL30 MRPL13 MRPL39 MRPL21 WARS2 DAP3 RCC1L GFM1 FASTKD3 MRPL34 MRPS23 TRMT10C MRPL43 LARS2 MRPL48 MRPL18 MRPL51 MRPS16 ERAL1 GADD45GIP1 TACO1 NOA1 MRPL32 MRPS22 MRPS10 RPUSD4 MRPS5 TSFM NGRN MTG2 MRPS28 MRPL35 UQCC2 COA3 RMND1 MRPL44 MRPL28 MRPL33 TARS2 MRPL54 MRPL20 MRPS18B MPV17L2 MRPL3 AARS2 MRPS31 AURKAIP1 MRPL58 MRPL1 DARS2 GATB MRPL27 MRPS17 MRPS25 QRSL1 MRPS2 MRPL37 MRPL24 MRPS18A MTG1
Column: jci-132-161638-s060.xlsx-M11131-GO_MITOCHONDRIAL_TRANSLATION
Caption: Supplemental table 1

Genes (46): YARS2 PRKAA1 PDE12 SARS2 HSD17B10 AARS2 FASTKD5 TWNK PPARGC1B TRMT61B POLRMT EARS2 GARS1 ELAC2 SUPV3L1 CHCHD10 TRNT1 PNPT1 TARS2 DARS2 GRSF1 FASTKD4 PRORP TFB2M TRIT1 MTRES1 METTL4 TRMT5 TRMT10A MTERF4 FASTKD1 SLC25A33 MTERF1 TRMT10B SLIRP FOXO3 CDK5RAP1 LRPPRC TFAM MTO1 PUS1 MRPL12 TEFM MTERF2 TRMT10C WARS2
Column: jci-132-161638-s060.xlsx-M13702-GO_MITOCHONDRIAL_RNA_METABOLIC_PROCESS
Caption: Supplemental table 1

Genes (14): MGME1 PARP1 LONP1 PRIMPOL TP53 SESN2 MPV17 LIG3 PPARGC1A FLCN DNA2 POLG2 STOX1 TOP3A
Column: jci-132-161638-s060.xlsx-M10830-GO_MITOCHONDRIAL_DNA_METABOLIC_PROCESS
Caption: Supplemental table 1

Genes (41): MFF FIS1 MIEF2 INF2 PPARGC1A CYRIB MAPT MX1 PRKN DDHD1 MTFR2 DNM2 AP3B1 C11orf65 VPS35 LRRK2 KDR SLC25A46 MCU STAT2 TMEM135 BNIP3 MUL1 PINK1 MTFP1 MARCHF5 DCN MTFR1 MIEF1 MX2 DNM3 MTFR1L MYO19 DNM1 GDAP1 DDHD2 DHODH OPA1 DNM1L COX10 SPIRE1
Column: jci-132-161638-s060.xlsx-M12786-GO_MITOCHONDRIAL_FISSION
Caption: Supplemental table 1

Genes (27): MIGA1 CHCHD3 MFN2 HUWE1 MFF PID1 STOML2 MUL1 AFG3L2 FIS1 ADCK1 PLD6 BAX DNM1L OPA1 MIGA2 MFN1 PRKN OMA1 BNIP3 GDAP1 SPG7 VAT1 BAK1 USP30 TFRC ZDHHC6
Column: jci-132-161638-s060.xlsx-M14442-GO_MITOCHONDRIAL_FUSION
Caption: Supplemental table 1

Genes (94): PRKAG2 DNAJC11 ATP5F1C PPARGC1B ATP5F1D CRTC3 MTERF1 SOD2 CHCHD3 TBL1XR1 NCOA6 MAPK11 TFB1M PERM1 NRF1 NCOR1 ATP5MC2 DMAC2L ATP5F1E SMARCD3 ATP5MC1 MTX2 MT-ATP6 NCOA1 MICOS13 MTX1 USP46 NR1D1 CARM1 APOOL ALAS1 CREB1 IDH2 ATP5ME SIRT3 PRKAA2 MAPK12 MEF2D ATP5MG MED1 MICOS10 HDAC3 HELZ2 ESRRA POLG2 HSPA9 ATP5F1A IMMT ATP5F1B CHD9 TBL1X ACSS2 NCOA2 SIRT5 PRKAG1 POLRMT PRKAG3 ATP5MC3 PRKAB1 GABPB1 GLUD2 TWNK PPARA CALM1 TMEM11 PPARGC1A ATP5MF CAMK4 TFAM MT-ATP8 MEF2C TFB2M MAPK14 RXRA PRKAB2 CHCHD6 CREBBP ATP5PD CRTC1 SAMM50 ATP5PO TGS1 PPRC1 HCFC1 CYCS CRTC2 SSBP1 SIRT4 APOO ATP5PB GLUD1 GABPA ATF2 ATP5PF
Column: jci-132-161638-s060.xlsx-M26973-REACTOME_MITOCHONDRIAL_BIOGENESIS
Caption: Supplemental table 1

Genes (447): OAZ3 COQ7 TIMM22 ETFDH FH TIMM9 SLC25A28 TXNRD2 CASQ1 COX7A2 SNCA C1QBP TPO COQ8A BCL2L1 PCK2 UQCRFS1 BCL2A1 STAR MBD3 BCKDK ECI1 NBN NFS1 APAF1 R3HCC1L ETFB DAP3 NDUFS6 PRDX3 BCAT2 DLAT SHMT2 BCL2 COXFA4 UQCRH BAK1 ATP5F1C SLC25A32 CYCS MYCBP NME2 NDUFA3 COX6B1 NDUFA1 MRPS7 SOD2 NDUFS5 CNNM4 CS GPD2 SLC25A37 ACAA1 SLC25A31 COX6A2 MRPS22 TNFSF10 SDHA MRPS34 SPG7 UCP3 COX4I1 COX8A CPS1 ZNF33B HADHB NDUFC2 HSPE1 NDUFB6 MCAT TSFM TXN2 DLD PC LYPLA2 PDHB AZIN1 ATP5PF LONP1 TP53 SLC25A40 SLC1A1 CAT PLA2G2A IDH2 HTATSF1 CYB5R3 TIMM8B SLC1A2 POLRMT SLC25A15 CD40 SMCP TP53AIP1 TIMM17A PKLR GRB10 MIPEP AMT TIMM44 GCFC2 HMGCS2 DMAC2L MMUT SLC25A38 MRPL35 GPX4 MRPL12 CFAP410 NDUFC1 BID CKMT2 UQCRC2 MTX1 MRPL34 TK2 NDUFS2 SLC25A22 ABCB7 G6PD CYP7A1 UCP1 DNM1L PYCR1 SARDH SSBP1 AFG3L2 SLC25A20 CYP27B1 ATPAF2 MRPS15 HPS1 BCS1L GLUD1 SLF2 HTRA2 MB TFB1M AK2 ATP5F1B CA5A SLC25A4 BAX CBARP YARS2 ACADS PRPF6 CYC1 SBNO2 MRPL15 PLA2G1B MRPS18B GCDH ME3 MRPS18C FAM3A ME2 SLC30A9 SHB FDXR HADHA FARSA WARS2 PPA1 MRPL28 BDH1 ATP5PB GOT2 MRPS30 BIK TFAM MRPS28 SLC1A3 MFN2 NCAPH2 SUCLG1 NDUFB5 PMPCB YME1L1 GATB UCP2 NDUFB2 AIFM1 TSPO HSPD1 CYP11B2 CYB5A CYBA NNT MRPL13 OXA1L IVD UQCRB ATP5MC1 MTO1 TOMM22 ACAD8 TOMM70 IDH3A NPIPB3 UQCR11 MRPL39 NDUFB8 MPST ALDH2 DIABLO COX10 VDAC3 MRPS35 MAOB SIRT4 MRPS10 RAN CROT PDHA1 ACADL ABAT COX7A1 NDUFAB1 MRPL44 PDHX MRPL46 MRPL48 MRPL17 BCKDHB LARS2 SLC25A11 MAST1 CA5B TIMM17B SLC25A13 HCCS PCCB LCAT SLC25A1 PDK4 CRY1 H2BK1 POLR3B POLG GNAS NDUFA7 NDUFB3 GFM1 VDAC2 TIMM8A ATP5MC3 NDUFB7 NDUFA8 NDUFS1 MRPL24 ATP5MJ ATP5IF1 GATM MRPS11 ATP5MC2 ABCB8 TST MRPS18A EHHADH ACSL1 PDK3 MRPL11 ARG2 NDUFS8 SLC25A5 SLC25A3 TYMP ATP5MG MTRF1 ACP6 COX5A MTX2 VAV1 CYP20A1 MRPL57 CAD ACADSB TWNK TIMM10B SLC25A36 CYP27A1 MRPS14 TIMM10 IDH3B CPT1B MRPS17 MRPS27 ATP5PO SLC25A23 MRPL20 GCK COX7C POLR1B HK1 MRPL4 ATP5F1E OTC ABCF2 FPGS MRPL2 FARS2 SDHD DBT MRPS31 MTHFD2 TFB2M METTL17 ERBB2 NDUFA2 NDUFB4 ATP5ME SDHB COX6C CLPX POLG2 TOMM34 MAOA COX7B NDUFS4 PAM16 YWHAE MRPS16 NDUFA6 STARD3 CASP8 MRPS33 TAT ACAT1 APP ACADVL ETFA MAP3K1 DGUOK CYP2E1 MRPL33 SUPV3L1 CLN3 ATP5PD GNLY PYGB NDUFV2 HADH MPO PDK1 ADCK2 DNASE2 FECH MTCH2 PPOX MTHFD1 CKMT1B SLC25A17 GLYAT NR3C1 TOMM20 MRPL42 DECR1 RAF1 MRPL9 ECI2 FXN CNOT7 AK4 POR CYP11B1 TOMM40 AMACR COX15 CPT1A IMP3 BNIP3L MRPL3 DCTN6 SLC25A10 NDUFA5 ACAA2 LMF2 MRPS12 MRPL18 MRPS2 ANXA7 FDX1 ACADM COX11 CRAT COX5B MRPL49 ATP5F1D CDC42BPB COX6A1 CYB5B MRPL22 DHODH CPOX MRPL16 ACO2 ECHS1 IMMT HMGCL NDUFB1 MDH2 GLS2 COX17 PIN4 PTPRA ATP5MF SLC25A21 FIBP MTIF2 CYP11A1 RPAIN HAX1 NPIPA1 UQCRC1 TBCB MTCH1 TUFM EMC8 NDUFS3 NT5M ACOT9 DUT BEX3 NME4 HSPA9 SLC9A6 MRPL19 LGALS3 ALAS1 MLYCD CASP2 PCCA TIMM23 BCKDHA ENDOG TIMM13 ALDH4A1 SURF1 SLC25A14 OAT NDUFA10 SDHC SLC25A12 CYBB DDX28 PRKCD
Column: jci-132-161638-s060.xlsx-M9577-MOOTHA_MITOCHONDRIA
Caption: Supplemental table 1

Paper: PMC9711883
